Paper: PMC4644236
Source: Rummagene, which extracts columns of genes from supplementary tables. Genes are given as human symbols even where the study used another organism, and not in the table's order.

Column: mmc4.xlsx-COSMIC_v67MappedToEnsembl_right-TopWtKinase
Caption: substrates. As detailed in Figure 5 (see also Figure S5 and Tables S2 and **S3**)  Table S3. Table of Upstream Rewiring NetworKIN Results, Related to Figure 5
Genes (104): ACTR2 ARAF ATM ATR BCKDK BLK BRAF BTK CAMK2A CAMK2B CAMK4 CDK1 CDK2 CDK3 CDK4 CDK5 CDK6 CDK7 CILK1 CLK1 CLK2 CLK3 CLK4 CSF1R CSNK1G1 EGFR EIF2AK2 FLT1 FLT3 FRK GRK1 GRK2 GRK3 GRK4 GRK5 GRK6 GRK7 HCK HIPK2 IGF1R INSRR ITK KDR MAK MAP2K1 MAP2K2 MAP2K3 MAP2K4 MAP2K5 MAP2K6 MAP2K7 MAP4K4 MAPK1 MAPK10 MAPK3 MAPK7 MAPK8 MAPK9 MAPKAPK2 MINK1 MOK MST1 NEK1 NEK2 NEK3 NEK4 NLK NRK NTRK1 NTRK2 NTRK3 PAK1 PAK2 PAK3 PAK4 PDK2 PKD1 PLK1 PLK2 PLK3 PLK4 PRKAA1 PRKAA2 PRKCA PRKCB PRKCG PRKDC RAF1 ROCK1 ROCK2 RPS6KA2 RPS6KA3 SGK1 STK10 STK11 STK24 STK25 STK26 STK3 TLK1 TLK2 TNIK TTK YES1

Column: mmc4.xlsx-COSMIC_v67MappedToEnsembl_right-TopMutKinase
Caption: substrates. As detailed in Figure 5 (see also Figure S5 and Tables S2 and **S3**)  Table S3. Table of Upstream Rewiring NetworKIN Results, Related to Figure 5
Genes (101): ACTR2 ARAF ATM ATR BCKDK BLK BRAF BTK CAMK2A CAMK2B CAMK4 CDK1 CDK2 CDK3 CDK4 CDK5 CDK6 CDK7 CILK1 CLK1 CLK2 CLK3 CLK4 CSF1R CSNK1G1 EGFR EIF2AK2 FLT1 FLT3 FRK GRK1 GRK2 GRK3 GRK5 GRK6 GRK7 HCK HIPK2 IGF1R ITK KDR MAK MAP2K1 MAP2K2 MAP2K3 MAP2K4 MAP2K5 MAP2K6 MAP2K7 MAP4K4 MAPK1 MAPK10 MAPK3 MAPK7 MAPK8 MAPK9 MAPKAPK2 MINK1 MOK MST1 NEK1 NEK2 NEK3 NLK NTRK1 NTRK2 NTRK3 PAK1 PAK2 PAK3 PAK4 PDK2 PKD1 PLK1 PLK2 PLK3 PLK4 PRKAA1 PRKAA2 PRKCA PRKCB PRKCG PRKDC RAF1 ROCK1 ROCK2 RPS6KA2 RPS6KA3 SGK1 SLK STK10 STK11 STK24 STK25 STK26 STK3 TLK1 TLK2 TNIK TTK YES1

Column: mmc9.xlsx-COSMIC_v67MappedToEnsembl_right-SH2Protein_Name
Caption: algorithm KINspect (Creixell et al., 2015), ReKINect predicted 93 NAMs causing SH2 downstream rewiring (**Table S8**)  Table S8. Table of NAMS Leading to SH2 Downstream Rewiring, Related to Figure 6 and Experimental Procedures
Genes (74): BCAR3 BLK BLNK BMX BTK CBL CBLB CBLC CHN1 CHN2 CISH CLNK CRK CRKL DAPP1 FRK GRAP GRAP2 GRB10 GRB14 GRB2 GRB7 HCK INPP5D INPPL1 ITK JAK1 JAK2 JAK3 LCP2 MATK NCK1 NCK2 RIN1 RIN2 RIN3 SH2B1 SH2B3 SH2D1A SH2D1B SH2D3C SH2D4A SH2D5 SH2D6 SH3BP2 SHB SHC1 SHC2 SHC3 SHC4 SHE SLA2 SOCS1 SOCS2 SOCS3 SOCS4 SOCS5 SOCS7 STAP1 STAT1 STAT2 STAT3 STAT5A STAT5B STAT6 SUPT6H TNS1 TNS2 TNS3 TXK VAV1 VAV2 VAV3 YES1

Column: mmc8.xlsx-COSMIC_v67MappedToEnsembl_right-SH2Protein_Name
Caption: residue, thus impairing the ability of the mutant SH2 domains to bind their substrates (**Table S7**)  Table S7. Table of NAMS Leading to Constitutive SH2 Inactivation, Related to Figure 6 and Experimental Procedures
Genes (13): GRAP2 GRB10 ITK PIK3R1 PIK3R3 PLCG2 SH2B1 SH2D3C SHC4 STAT5B TNS1 VAV1 VAV2
